Paper: PMC12679307
Source: Rummagene, which extracts columns of genes from supplementary tables. Genes are given as human symbols even where the study used another organism, and not in the table's order.

Column: gg5c00086_si_001.pdf-1-S14
Genes (8): RPS15, RPS16, RPS17, RPS18, RPS19, RPS20, RPS21, RPS23
